Paper: PMC5137450
Gene lists read by software from the paper's tables and supplementary files (Rummagene). Names were converted to human gene symbols, whatever the organism studied; row order is not kept.

Column: supp_gkw915_nar-02787-a-2016-File011.xlsx-Supplementary_Table_S2-Unnamed_1
Caption: SUPPLEMENTARY DATA
Genes (31): SPTAN1, OPA1, JAG2, MBNL3, DMD, LIMCH1, INSR, NFIX, NCOR2, RBM10, ADD1, NASP, VPS39, MBNL1, PPHLN1, TANC2, TEAD1, ABLIM2, ST3GAL3, CSNK1D, MBNL2, YBX3, CAMK2G, PPP1R12A, PHKA1, ATP2A1, FN1, ARHGEF7, LDB3, CACNA1D, WNK1
